Paper: PMC5838208 (part 2 of 2)
Source: Rummagene, which extracts columns of genes from supplementary tables. Genes are given as human symbols even where the study used another organism, and not in the table's order.

Column: 12539_2018_285_MOESM1_ESM.xlsx-Body_regions-At_least_medium_up_methylated_Body_regions
Caption: Supplementary material 1 (XLSX 3588 KB)
Genes (305): ABCC10, ACAP1, ACOT6, ADAM30, ADGRL4, ADIPOQ, AJM1, AKAP14, AKR1C8, ANAPC16, ANGPTL5, ANKRD1, ANKRD30B, AVPR1B, BCL2L2, BHMT, C12orf42, C14orf39, C1D, CASP12, CATSPERQ, CCDC81, CCDC91, CCL7, CCR5, CD164L2, CD2, CD40LG, CD52, CEACAM18, CEACAM20, CFAP141, CFAP91, CFH, CHRNA9, CHRND, CIART, CLDN20, COX6A2, CRB3, CRHBP, CSAG1, CXADR, CXorf66, CYP7A1, DDX43, DDX53, DDX6, DEFB114, DHX32, DMRTA1, DMRTC1, DMRTC1B, DNALI1, DRD4, EPHA5, EPHX2, F2RL1, F8A1, FABP1, FAHD2B, FAM216B, FAM217A, FAM24A, FAM9B, FANCD2OS, FAXDC2, FBLL1, FCER1A, FCGR2B, FDCSP, FERD3L, FLACC1, FOXD4L1, FOXD4L5, FOXD4L6, FOXG1, GALNT8, GATA2, GDF1, GEMIN7, GIMAP2, GJA10, GKN2, GLP2R, GNRHR, GPHB5, GPR101, GPR149, GPR21, GPR25, GPR32, GPR52, GPR6, GPR75, GPRASP3, GSX1, H2BC1, H2BC14, H3C6, H4C6, HOXC4, HOXD12, HSD11B1, HTR1B, HTRA4, IFI44, IHO1, INSL4, IRX2, KCNJ3, KIR2DS4, KLHDC8B, KLHL34, KLRC1, KLRC4, KPLCE, KRT26, KRTAP10-3, KRTAP19-6, KRTAP20-3, KRTCAP3, LCE6A, LIPF, LIPI, LRRC18, LRRC42, LRRC70, LRRTM1, LRRTM2, MAGEB3, MAP4K2, MARCHF11, MELK, MFSD6L, MGAT4C, MRRF, MS4A14, MS4A2, MS4A5, MSANTD3, MST1, MSTN, MYCT1, NAB1, NACA2, NAP1L1, NAT1, NAT8, NBPF11, NCF1, NEFM, NHLRC1, NKAPL, NMBR, NPY2R, NRK, NUTM2F, OR11H6, OR13F1, OR13H1, OR1S1, OR2T2, OR2T33, OR4C12, OR4C16, OR4F15, OR4K13, OR4K15, OR4L1, OR4M2, OR4N5, OR52E6, OR52I2, OR52K2, OR5AC2, OR5D16, OR5H1, OR5K2, OR6C1, OR6K3, OR7A10, OR7D2, OR8H1, OR8U1, PARP6, PCDHA1, PCDHA11, PCDHA13, PCDHA2, PCDHA3, PCDHA4, PCDHA5, PCDHA6, PCDHA7, PCDHA8, PCDHB12, PCDHB13, PCDHB15, PCDHB2, PCDHB3, PCDHB4, PCDHB5, PCDHB6, PCDHB7, PCDHB9, PCDHGA1, PDZK1, PENK, PF4, PFN3, PKIG, POTEM, POU3F4, POU4F2, PPIP5K1, PPP1R3G, PRB3, PRLHR, PRR21, PRR23B, PSKH2, PSMA8, PTCHD3, PTGDR2, PTH, RBM46, REP15, RGN, RGS13, RIPPLY1, RLN1, RLN2, RNASE8, S100A1, S1PR3, SCRG1, SERPINB2, SESTD1, SLC17A3, SLC18A3, SLC25A2, SLC25A52, SLC38A4, SLC5A7, SLC6A15, SLFN14, SLITRK2, SOX1, SPDYE8, SPIN2A, SPINK1, SPRR1A, SPRR2A, SPRR2F, SRY, SSMEM1, SST, SSTR1, ST13, ST8SIA3, SUCNR1, SULT4A1, SYT10, TAC1, TACR3, TAS2R14, TAS2R20, TAS2R3, TAS2R4, TAS2R9, TCHHL1, TEK, TIMM10, TMPRSS12, TSSK6, UCN, UGT3A1, UIMC1, URAD, USP50, UTS2, VN1R5, VPS54, WIPF2, WT1, XCL1, ZBED2, ZFP37, ZMAT1, ZNF112, ZNF175, ZNF208, ZNF214, ZNF280A, ZNF300, ZNF333, ZNF382, ZNF45, ZNF497, ZNF575, ZNF578, ZNF595, ZNF626, ZPBP2

Column: 12539_2018_285_MOESM1_ESM.xlsx-Body_regions-At_least_high_up_methylated_Body_regions
Caption: Supplementary material 1 (XLSX 3588 KB)
Genes (75): ADGRL4, AJM1, AKR1C8, ANAPC16, ANKRD1, ANKRD30B, AVPR1B, C14orf39, CEACAM18, CEACAM20, CFH, DDX43, DMRTA1, FAM217A, FAM24A, FAXDC2, FBLL1, FCER1A, FOXD4L6, FOXG1, GJA10, GPR21, GPR25, GPR6, GPR75, HTRA4, IHO1, KLHDC8B, KRTAP10-3, KRTCAP3, LIPF, LRRC42, LRRC70, MARCHF11, MELK, MFSD6L, MS4A14, MYCT1, NBPF11, NKAPL, OR11H6, OR4C12, OR4K15, OR4L1, OR4N5, PCDHB12, PCDHB13, PCDHB3, PCDHB6, PCDHB7, PCDHB9, PFN3, PRLHR, PRR21, PRR23B, PSMA8, PTH, RBM46, REP15, RIPPLY1, RLN1, RLN2, RNASE8, SLC18A3, SLC25A52, SPIN2A, SRY, TMPRSS12, UCN, UGT3A1, UIMC1, URAD, ZNF112, ZNF300, ZPBP2

Column: 12539_2018_285_MOESM1_ESM.xlsx-Body_regions-Extreme_high_up_methylated_Body_regions
Caption: Supplementary material 1 (XLSX 3588 KB)
Genes (27): ADGRL4, AKR1C8, ANKRD1, ANKRD30B, DDX43, DMRTA1, FAM217A, FAM24A, FCER1A, GPR21, GPR25, GPR6, HTRA4, LIPF, LRRC70, MYCT1, OR11H6, OR4C12, OR4N5, PCDHB6, PCDHB9, RLN1, RLN2, TMPRSS12, UCN, URAD, ZNF112

Column: 12539_2018_285_MOESM2_ESM.xlsx-TSS_regions-Down_methylated_TSS_regions
Caption: Supplementary material 2 (XLSX 2558 KB)
Genes (19): CCL22, CCL3, CD19, CD68, CFD, CHRNA6, CXCR3, ESPNL, GPR62, IL10, ITGAX, KRT17, LILRB3, NKG7, PRDM11, PRF1, SCIMP, TRPM2, TYR

Column: 12539_2018_285_MOESM2_ESM.xlsx-TSS_regions-Up_methylated_TSS_regions
Caption: Supplementary material 2 (XLSX 2558 KB)
Genes (484): ABAT, ABCA8, ABCA9, ACOX2, ADAM12, ADCY7, ADRA1A, AFDN, AGBL4, AKR1C8, ALOX15B, AMT, ANGPT2, ANGPTL5, ANKMY1, ANKRD30BL, APOC1, AQP7, ARHGAP32, ASCL1, ASXL3, ATP9A, AURKC, AVP, BARHL2, BHMT, BLCAP, BORCS7, BTNL8, C10orf53, C11orf52, C1orf185, C1orf210, C2orf80, CABCOCO1, CABLES1, CACNA1E, CACNA2D3, CADPS, CATSPERT, CBLN4, CC2D2A, CCDC152, CCDC196, CCDC30, CCDC81, CCL4, CD164L2, CD27, CD8B, CDH1, CDH8, CELF4, CEP126, CERS3, CFAP100, CFAP44, CHRNB4, CHST9, CKMT2, CLCN7, CLDN11, CLEC3B, CLIP3, CLVS2, CMYA5, CNGA4, CNKSR1, CNTN1, COBL, COL25A1, COL26A1, CRB3, CRHBP, CRIPTO, CRISP2, CRNN, CRYBA1, CTAGE1, CTAGE9, CTF1, CXCL5, CXCR6, CYP26C1, CYP2C9, CYP2E1, DBX2, DDX43, DEFA5, DEFB127, DHX32, DIO3, DLEU7, DMRTA1, DNAH1, DNALI1, DOK6, DPM2, DPP6, DRD5, DSC3, DSG2, ECT2, ELAVL2, ENOSF1, ENPP5, ENTPD3, EPHA5, EQTN, ETV1, EYA4, EYS, FAM124A, FAM219B, FANCD2OS, FASLG, FAT3, FAXDC2, FBXL7, FDCSP, FEZF1, FGF12, FGF7, FGL1, FIGLA, FIGN, FIMP1, FOXD4, FOXD4L1, FOXG1, FOXI2, FOXR1, FRRS1L, FRZB, GABRA4, GAL3ST3, GALNT13, GALNT17, GALNT5, GASK1B, GBX2, GDA, GDF2, GJA9, GJD2, GLIPR2, GNMT, GPR158, GPR26, GPR75, GPR78, GRAMD2A, GRHL2, GRIA4, GRIK1, GRIK2, GRM7, GSTT1, GTF2A1L, GYPA, GYPE, H2AC25, H2BC26, HFE, HHIPL2, HKDC1, HOOK1, HORMAD2, HOXD1, HOXD10, HOXD9, HTR1B, HTRA4, ID4, IFI44L, IFNLR1, IGSF10, IHO1, IL2, IQCF3, IRF6, IRX1, IRX2, ISL1, ITGB6, IZUMO1, KCNA4, KCNE4, KCNG2, KCNH5, KCNH7, KCNK1, KCNK2, KCNN2, KCNV1, KCTD11, KHDC3L, KLB, KLF1, KLHL31, KNSTRN, KRT33B, KRT7, KRT72, KRTAP20-4, KRTAP4-2, KRTCAP3, L1TD1, LACTB, LAD1, LCE1B, LEP, LHFPL3, LMTK1, LOXL1, LRATD1, LRIG3, LRRC3B, LRRC70, LRRTM1, LRRTM2, LUZP2, LYLDT1, LYZL6, MAGEB4, MAGI2, MARCHF11, MARVELD3, MFSD1, MFSD6L, MINDY4, MIPOL1, MLANA, MOV10L1, MPHOSPH9, MPL, MSMP, MTCL1, MTMR7, MTNR1A, MTNR1B, MTUS2, MTX3, MXRA5, MYCT1, MYOD1, NAALAD2, NALF1, NAT8, NCKAP1, NEFM, NELL2, NETO1, NKAPL, NKX2-6, NLRP2, NNAT, NOL4, NOS3, NRIP2, NRK, NSD1, NTRK2, NUP210L, NYNRIN, NYX, OPRK1, OR10P1, OR14A16, OR1B1, OR1C1, OR1S1, OR2C3, OR2L2, OR2T12, OR2T5, OR4K1, OR51D1, OR52B6, OR52H1, OR52N1, OR5H14, OR6C75, OR6M1, OR7A10, OR8K3, OR9A2, OTOL1, OXT, PAMR1, PARVA, PATE2, PCDH10, PCDH17, PCDH8, PCDHA12, PCDHA6, PCDHAC1, PCDHB3, PCDHGA3, PCDHGA4, PCDHGA5, PCDHGA6, PCDHGA8, PCDHGB4, PCDHGB5, PDZRN3, PGAP4, PGBDF, PHYHIPL, PID1, PKDREJ, PKP2, PLA2R1, PLCXD3, PLEK2, POTED, POU4F2, PP2D1, PPIAL4G, PRAMEF2, PRAMEF20, PRAMEF22, PRDM5, PRDM8, PRLHR, PROX1, PRR23A, PRR23C, PRSS50, PSAT1, PSMA8, PTCHD3, PTGDR, PTPN20, PTPRZ1, PXDNL, PYGO1, R3HDM2, RAD51AP2, RANBP3L, RASEF, REC8, REP15, RFX6, RGS22, RHCE, RHD, RIC3, RIN2, RIPOR2, RNASE10, RNF180, RPE65, RSPH10B, RSPH10B2, RSPH6A, RTKN, RWDD3, RYR2, RYR3, SALL4, SCAND3, SCARF1, SCG5, SCGN, SCN1A, SEC14L2, SELENOP, SGIP1, SH2D7, SIAH3, SIMC1, SLC15A5, SLC25A2, SLC25A21, SLC25A52, SLC2A4RG, SLC30A4, SLC35G1, SLC38A4, SLC51A, SLC5A2, SLC6A15, SLC6A3, SLC6A8, SLIT2, SNAP91, SOX11, SPACA1, SPANXN5, SPATA31A5, SPATA31A7, SPIN2A, SPINK1, SPMAP1, SPON2, SPRED3, SRD5A2, ST6GAL2, ST6GALNAC5, STAC3, STON2, SULT4A1, SYCE1, SYN2, SYT10, SYT9, TAAR8, TACR3, TAGLN, TAL1, TANC2, TAS2R41, TBC1D12, TBX20, TDRD5, TDRP, TEK, TERT, TFAP2E, TIE1, TJP1, TLL1, TLN2, TLX3, TMEM125, TMEM132C, TMEM132D, TMEM204, TMPRSS11A, TMPRSS12, TMPRSS2, TRDMT1, TRPA1, TRPC6, TSPAN12, TSPYL5, TSSK4, TTR, TVP23A, UCN, UGT1A7, UGT1A9, UGT3A1, UGT8, UNC5C, UNC5D, UNC80, UPB1, UTS2, VGLL2, VN1R5, VSTM2A, VSTM4, VWC2, VWF, WNT2, WNT5A, XKR6, ZBTB8B, ZFP14, ZFP2, ZFP42, ZIC1, ZIC5, ZNF106, ZNF208, ZNF214, ZNF300, ZNF354C, ZNF439, ZNF454, ZNF501, ZNF560, ZNF578, ZNF595, ZNF718, ZNF732, ZNF737, ZNF804B, ZNF875, ZPBP2, ZSCAN1

Column: 12539_2018_285_MOESM2_ESM.xlsx-TSS_regions-At_least_medium_up_methylated_TSS_regions
Caption: Supplementary material 2 (XLSX 2558 KB)
Genes (159): ACOX2, ADCY7, ALOX15B, AMT, ANGPT2, ANKRD30BL, AURKC, AVP, C2orf80, CABCOCO1, CADPS, CATSPERT, CBLN4, CCDC152, CCDC81, CD27, CDH8, CERS3, CFAP44, CLEC3B, CMYA5, CNKSR1, CRHBP, CRIPTO, CRISP2, CTAGE9, CXCL5, CYP26C1, DHX32, DLEU7, DNAH1, DPP6, DRD5, FANCD2OS, FBXL7, FGF7, FGL1, FIGLA, FIGN, FOXD4, FOXD4L1, FOXG1, FOXR1, FRRS1L, GALNT5, GASK1B, GPR75, GRIK1, GRIK2, GYPE, HORMAD2, HTRA4, ID4, IFI44L, IHO1, ISL1, IZUMO1, KCNA4, KCNE4, KLHL31, KRT33B, KRTCAP3, L1TD1, LACTB, LAD1, LEP, LOXL1, LRATD1, LRRTM2, LUZP2, MARCHF11, MFSD6L, MPL, MTMR7, MTNR1A, MTNR1B, MYCT1, NAT8, NEFM, NKAPL, NKX2-6, NLRP2, NNAT, NRIP2, NRK, NUP210L, OPRK1, OR1B1, OR4K1, OXT, PATE2, PCDH17, PCDHA6, PCDHAC1, PCDHGA4, PCDHGA5, PCDHGA6, PCDHGA8, PCDHGB4, PCDHGB5, PDZRN3, PHYHIPL, PLCXD3, PRAMEF20, PRAMEF22, PRDM8, PRR23A, PSMA8, PTPN20, RAD51AP2, RANBP3L, REP15, RHD, RIC3, RIN2, RSPH10B, RSPH10B2, SCG5, SCGN, SH2D7, SIAH3, SLC25A2, SLC25A21, SLC38A4, SLC51A, SNAP91, SOX11, SPACA1, SPANXN5, SPIN2A, STON2, TAGLN, TDRD5, TEK, TERT, TFAP2E, TMEM125, TMEM132C, TMPRSS12, TSPYL5, TTR, TVP23A, UCN, UGT3A1, UGT8, UNC5D, UPB1, UTS2, VSTM2A, VWF, ZFP2, ZFP42, ZIC1, ZNF208, ZNF300, ZNF454, ZNF578, ZNF595, ZNF718

Column: 12539_2018_285_MOESM2_ESM.xlsx-TSS_regions-At_least_high_up_methylated_TSS_regions
Caption: Supplementary material 2 (XLSX 2558 KB)
Genes (44): ACOX2, ALOX15B, ANGPT2, CABCOCO1, CATSPERT, CCDC81, CFAP44, CMYA5, CNKSR1, CRHBP, CRIPTO, CRISP2, CYP26C1, DHX32, FGF7, FOXD4L1, GPR75, HORMAD2, HTRA4, IFI44L, KCNE4, KRTCAP3, MFSD6L, MTMR7, MYCT1, NNAT, OXT, PCDHGA6, PSMA8, REP15, RHD, RSPH10B, RSPH10B2, SCG5, SCGN, SIAH3, SLC38A4, SPACA1, SPIN2A, TAGLN, TVP23A, UPB1, ZNF300, ZNF454

Column: 12539_2018_285_MOESM2_ESM.xlsx-TSS_regions-Extreme_high_up_methylated_TSS_regions
Caption: Supplementary material 2 (XLSX 2558 KB)
Genes (17): ACOX2, CCDC81, CFAP44, CMYA5, CRHBP, CYP26C1, HTRA4, KRTCAP3, MFSD6L, OXT, PCDHGA6, RHD, RSPH10B, RSPH10B2, SCG5, SIAH3, SPACA1

Column: 12539_2018_285_MOESM2_ESM.xlsx-Body_regions-Down_methylated_Body_regions
Caption: Supplementary material 2 (XLSX 2558 KB)
Genes (12): DNAJB5, FUT4, GRAP2, HCST, LCE3A, MROH9, NCF4, OR6M1, OR8H3, OR9G1, OR9G9, RNASE3

Column: 12539_2018_285_MOESM2_ESM.xlsx-Body_regions-Up_methylated_Body_regions
Caption: Supplementary material 2 (XLSX 2558 KB)
Genes (457): ABCC10, ACAP1, ACOT6, ADGRF1, ADGRL4, ADIPOQ, ADNP2, AGAP2, AJM1, AKAP14, AKR1C8, ALDOB, ANAPC16, ANGPTL5, ANKRD1, ANKRD30B, ANKUB1, ANO5, AP1S2, ASXL3, AVPR1B, B4GALNT2, B4GALT4, BCKDK, BCL2L2, BFAR, BHMT, BTBD3, C12orf42, C14orf39, C17orf58, C1D, C1QTNF9, C3orf49, C5, CARTPT, CASP12, CATSPERQ, CATSPERT, CBLN4, CCDC68, CCDC81, CCDC91, CCL19, CCL7, CCR5, CD164L2, CD40LG, CD52, CDKL2, CEACAM18, CEP250, CFAP141, CFAP91, CFH, CHRM1, CHRM2, CHRM4, CHRNA9, CHRND, CIART, CILK1, CIZ1, CLDN20, CLTRN, COX6A2, CRB3, CRHBP, CRIPTO, CSAG1, CTXN2, CTXN3, CXADR, CYP3A7, CYP4X1, CYP7A1, DCLRE1A, DDX25, DDX43, DDX53, DDX6, DEFB114, DEFB124, DHX32, DMRTA1, DMRTC1, DMRTC1B, DNALI1, DOLK, DPYS, DRD4, DRD5, DSC3, DSPP, EDNRA, ENPP5, EPHA5, EPHX2, EPS8L3, EQTN, EYA2, F2RL1, F8A1, FABP1, FAM174C, FAM216B, FAM217A, FAM24A, FANCD2OS, FASTKD3, FAXDC2, FBLL1, FCER1A, FCGR2B, FDCSP, FERD3L, FGD4, FLACC1, FOXD4L1, FOXD4L5, FOXD4L6, FOXE3, FOXG1, FZD1, FZD2, G0S2, GALNT8, GATA2, GBX2, GDF1, GDPD4, GEMIN7, GIMAP2, GJA10, GLP2R, GLYATL1, GOLGA6L10, GPHB5, GPR149, GPR15, GPR21, GPR25, GPR32, GPR52, GPR6, GPR75, GPRASP3, GRIA2, GRP, GSDMC, GSX1, H2BC1, H2BC13, H2BC14, H2BC26, H3C6, H4C6, HBB, HEATR9, HENMT1, HIC1, HLF, HOOK1, HOXC4, HOXD12, HPX, HSD11B1, HSPA2, HTR1B, HTR1E, HTRA4, IHO1, INPP5F, INSL4, INSYN2B, IQCF2, IRX2, KCNA4, KCNJ1, KCNJ3, KIF27, KIR2DS4, KIR3DL3, KLF17, KLHDC8B, KLRC1, KLRC4, KPLCE, KRTAP10-3, KRTAP19-2, KRTAP19-6, KRTAP20-3, KRTAP25-1, KRTCAP3, LCE6A, LCTL, LEFTY1, LHFPL4, LIPF, LIPI, LRATD1, LRRC18, LRRC42, LRRC70, LRRTM1, LRRTM2, MAP4K2, MARCHF11, MELK, MFSD6L, MGAT4C, MOG, MOXD1, MPZL2, MRPL39, MRPL42, MRRF, MS4A14, MS4A2, MS4A5, MST1, MTCH1, MYCT1, MYO1G, NAB1, NAP1L1, NAT1, NAT8, NBPF11, NCF1, NCOA1, NEFM, NEUROG3, NHLRC1, NKAPL, NOL4, NPNT, NPY2R, NRBP1, NRK, NT5C1B, OR11H4, OR11H6, OR11L1, OR13H1, OR14A16, OR1S1, OR2A12, OR2T10, OR2T2, OR2T33, OR4C12, OR4C16, OR4K13, OR4K15, OR4L1, OR4M2, OR4N5, OR52A1, OR52E6, OR52I2, OR52K2, OR5AC2, OR5D16, OR5H1, OR5K2, OR6C1, OR6K2, OR6K3, OR7A10, OR7D2, OR8H1, OR8S1, OR8U1, OXT, PARP6, PBRM1, PCDHA10, PCDHA11, PCDHA12, PCDHA13, PCDHA2, PCDHA3, PCDHA4, PCDHA5, PCDHA7, PCDHA8, PCDHA9, PCDHAC2, PCDHB12, PCDHB13, PCDHB15, PCDHB2, PCDHB3, PCDHB4, PCDHB5, PCDHB6, PCDHB7, PCDHB9, PCDHGA1, PCM1, PDZK1, PECR, PENK, PF4, PFN3, PHYHIPL, PKIG, PLA2G4D, PLSCR4, POTEM, POU3F4, POU4F2, PPIG, PPIP5K1, PPP1R1B, PPP1R3G, PRB3, PRLHR, PRR20A, PRR20B, PRR20C, PRR20D, PRR20E, PRR21, PRR23B, PSKH2, PSMA8, PTCHD3, PTGDR2, PTGR1, PTH, PXYLP1, RAB42, RDX, REP15, RGN, RGSL1, RIPPLY1, RLN1, RLN2, RNASE8, RNF214, S100A1, S1PR3, SCG3, SERPINB2, SERPINB7, SESTD1, SH3YL1, SKIC8, SLC15A5, SLC16A7, SLC17A3, SLC18A3, SLC25A2, SLC25A52, SLC38A4, SLC5A7, SLC6A15, SLFN13, SLFN14, SLITRK2, SMCO4, SNCG, SOCS2, SOD3, SOWAHA, SOX1, SOX10, SOX11, SOX17, SOX9, SPATA1, SPDYE8, SPIN2A, SPINK1, SPRR1A, SPRR2A, SPRR2F, SRY, SST, SSTR1, ST13, ST8SIA3, STK33, STON1, STRBP, SUCNR1, SULT4A1, SYT10, TAC1, TACR3, TAS2R14, TAS2R20, TAS2R3, TAS2R4, TAS2R50, TAS2R9, TCEANC2, TCHHL1, TEK, TIMM10, TLL1, TM4SF18, TMEM86B, TMPPE, TMPRSS12, TNP1, TP53, TRADD, TRIM48, TRIM7, TSSK6, TTLL13, UCN, UGT3A1, UIMC1, URAD, USP50, UTS2, VCX2, VN1R5, VPS54, WDR54, WIPF2, XCL1, XPO7, XPOT, ZFP2, ZFP37, ZMAT1, ZNF107, ZNF112, ZNF165, ZNF175, ZNF208, ZNF214, ZNF232, ZNF274, ZNF280A, ZNF300, ZNF333, ZNF382, ZNF45, ZNF468, ZNF497, ZNF501, ZNF525, ZNF575, ZNF578, ZNF595, ZNF626, ZNF738, ZNF765, ZPBP2, ZYG11A

Column: 12539_2018_285_MOESM2_ESM.xlsx-Body_regions-At_least_medium_up_methylated_Body_regions
Caption: Supplementary material 2 (XLSX 2558 KB)
Genes (123): ACAP1, ADGRL4, AJM1, AKR1C8, ANAPC16, ANKRD1, ANKRD30B, AVPR1B, BHMT, C14orf39, CCDC81, CD40LG, CFAP91, CFH, CHRND, CRB3, DDX43, DMRTA1, DNALI1, DRD4, EPHA5, FAM217A, FAM24A, FAXDC2, FBLL1, FCER1A, FCGR2B, FERD3L, FOXD4L1, FOXD4L6, FOXG1, GATA2, GDF1, GEMIN7, GJA10, GPR149, GPR21, GPR25, GPR32, GPR52, GPR6, GPR75, GSX1, H3C6, H4C6, HSD11B1, HTRA4, IHO1, INSL4, IRX2, KLHDC8B, KPLCE, KRTAP10-3, KRTCAP3, LIPF, LRRC18, LRRC42, LRRC70, MARCHF11, MELK, MFSD6L, MRRF, MS4A14, MST1, MYCT1, NBPF11, NKAPL, OR11H6, OR13H1, OR4C12, OR4N5, PCDHA11, PCDHA2, PCDHA3, PCDHA4, PCDHA5, PCDHA6, PCDHA7, PCDHB12, PCDHB13, PCDHB3, PCDHB6, PCDHB7, PCDHB9, PCDHGA1, PENK, PFN3, POU4F2, PPIP5K1, PRLHR, PRR21, PRR23B, PSMA8, PTCHD3, PTGDR2, PTH, REP15, RIPPLY1, RLN2, SERPINB2, SLC18A3, SLC25A2, SPIN2A, SPINK1, SRY, SST, SSTR1, ST8SIA3, TAC1, TACR3, TMPRSS12, TSSK6, UCN, UGT3A1, UIMC1, URAD, WT1, ZFP37, ZNF112, ZNF208, ZNF497, ZNF575, ZNF595

Column: 12539_2018_285_MOESM2_ESM.xlsx-Body_regions-At_least_high_up_methylated_Body_regions
Caption: Supplementary material 2 (XLSX 2558 KB)
Genes (22): ADGRL4, ANKRD30B, DDX43, FAM217A, FAM24A, GPR21, GPR25, HTRA4, KRTCAP3, LRRC70, PCDHB3, PCDHB6, PCDHB7, PCDHB9, PFN3, PRLHR, PSMA8, REP15, TMPRSS12, UCN, URAD, ZNF112

Column: 12539_2018_285_MOESM2_ESM.xlsx-Body_regions-Extreme_high_up_methylated_Body_regions
Caption: Supplementary material 2 (XLSX 2558 KB)
Genes (5): ADGRL4, FAM217A, HTRA4, TMPRSS12, UCN

Column: 12539_2018_285_MOESM5_ESM.xlsx-miRNA_targets-miRNA_targets_for_down_methylated_TSS_regions
Caption: Supplementary material 5 (XLSX 3988 KB)
Genes (6): CLU, LILRA6, PIKFYVE, SCIMP, UTS2, ZNF395

Column: 12539_2018_285_MOESM5_ESM.xlsx-miRNA_targets-miRNA_targets_for_at_leat_high_up_methylated_TSS_regions
Caption: Supplementary material 5 (XLSX 3988 KB)
Genes (6): FRRS1L, GRIK5, IFNAR1, NLRP3, SLC51A, TVP23A
